Gene lists read by software from the paper's tables and supplementary files (Rummagene). Names were converted to human gene symbols, whatever the organism studied; row order is not kept.

Genes (116): ADRA1A, FAM149A, EGR1, ENO3, TAT, ALB, VNN1, VIPR1, CLEC4G, WDR72, PCDH9, ANGPTL6, FREM2, HAO2, SKAP1, NNMT, PLGLB1, MT1M, MS4A6A, OLFML3, HGFAC, RBMS3, PDE7B, STEAP4, CCDC3, IL1RAP, ECM1, CXCL14, CLTRN, CYP1A2, C7, CRHBP, FBLN5, RSPO3, CLEC4M, CLRN3, INMT, APOF, ALKAL2, CFP, PRG4, BGN, ID2, SYNPO2, CNDP1, OPN3, PGLYRP2, GPM6A, CYP3A7, PDGFRA, HAMP, C1QTNF1, LYVE1, ADH1B, CYFIP2, FXYD1, FCN3, ASPN, CYP39A1, DCN, LHX2, JCHAIN, CRP, FCN2, CLEC1B, CYP26A1, CCL19, NR0B2, SRPX, CDHR2, LPA, FEZ1, CYP2B6, KMO, COLEC11, SDS, GSPT2, CFHR3, MARCO, FOS, HGF, LIFR, CDH19, RIPOR3, HP, FOSB, PAMR1, LEPR, ITGA9, ANGPTL1, CCL21, RNF125, MASP1, AKR1D1, GLDC, ALDOB, PID1, ASS1, PLGLB2, SLC25A18, TNXB, ZG16, MBNL2, CXCL12, THRSP, C9, NR3C2, SLC25A47, CFHR4, OIT3, ANK3, SLCO1B3, GLS2, TDO2, ACACB, CXCL2
Column: 1476-4598-8-64-S5.xls-Sheet1-Unnamed_1
Caption: respectively. To gain strong biological and statistical significance, the genes with a larger than **5**  Additional file 5Commonly down-regulated genes between H- and L-JNK1 HCCs;  Click here for file

Genes (695): GREM2, SPIDR, GUCY1A1, KNTC1, MCM2, RPAP2, RCL1, TTPAL, IER2, ZWILCH, SNAPIN, ACKR5, NPM1, FYB2, NEDD8, NUDCD1, FAM149A, SCNM1, CLEC4G, MRPL45, HGS, RBM8A, MPDZ, NBL1, ISG20L2, TFPI, NUP107, ZNF26, CETN2, VNN1, ANK3, CCT6A, AKAP9, CCDC3, CDHR2, RNF8, DENR, EMC4, HSPH1, TDRKH, P4HA2, MCRS1, PCDH9, APOBEC3B, CFHR4, PPIL1, SLC26A2, KCNN2, ABLIM3, GTF2H1, STC1, LSM4, ELOC, NFYC, MYCBP, KLHL2, SLC25A16, MOB3B, EIF4A3, CFP, ASF1A, DCAF13, VPS45, PAK4, TRAPPC2B, SIGLEC11, MBNL2, DENND11, PLPP6, NUP98, DACH1, SMURF1, RFC3, AZI2, XPO1, WDR12, KPNA2, PRMT3, TSEN15, ANAPC11, VPS29, CASK, NUP37, KHDC4, SAMD5, PSMD14, CYP4V2, EFTUD2, COMMD2, HMMR, MPV17, PRELP, RAMP3, MS4A6A, NECTIN2, ZFPM2, PNPT1, NDUFA12, BCAP31, BEX3, HSPA1B, MYO5C, FNIP2, SLC30A6, RNASEH2A, STARD3NL, YTHDF3, CTSS, PRKDC, SLC2A13, CDK5, DDX41, TRD, RAD51C, NOSTRIN, POLR3C, LSM5, AURKA, DCHS1, DCTN4, NRAS, ELOVL1, CLPTM1, TUBA1B, ADAMTS13, OCLN, CSNK2A1, CLTRN, FEN1, TUBG1, COLEC11, SYNE1, MRPS23, SKAP1, FIBP, RSPO3, GGCX, PUF60, PSENEN, ANGPTL6, TPGS2, MSH2, ZNF416, SKP1, RHEB, RCAN2, DNAAF5, ACSL4, RAPH1, SLC25A39, LASP1, PDCD5, TIPIN, EPHA3, ITGB1BP1, TMEM43, MPHOSPH6, ANKRD16, ACVR1C, CENPU, MRPL48, METTL3, TM4SF19, ZEB2, FOS, KLHL7, PEA15, PRRG4, FREM2, UBE2S, ENO3, MASP1, DALRD3, EIF3K, NDC80, RRM1, FBLN5, CDCA3, CLEC1B, LILRB1, NCBP2, COPS6, IPO11, LARP4B, NSMCE2, CENPW, LYRM4, FGD4, RPN2, GNAI3, TPRKB, PPIA, TIMP3, KIN, ZNF581, VIPR1, XPR1, NLN, SLC39A4, CNRIP1, PXYLP1, IL1RAP, MCM7, CXCL12, TAF10, NIPA2, PRICKLE4, FCN3, SH3D19, DRG1, KCNK5, AGPAT3, ZNF260, DKC1, PTPRG, TBCB, RPRD1A, PRKCD, H2AZ2, EIF2S3, HNRNPUL1, CDH19, GFOD1, LHX2, ZFP1, RIPOR3, SEL1L, CCT3, TTC39B, PTBP1, HEATR1, AKR7A3, PHYKPL, CDC123, VPS25, CXCL2, SNRPB, RFC5, PEX2, ARPC1A, CYC1, NCAPH, TAT, SAC3D1, ANKLE2, ARPC4, FNBP1L, CTTN, RNF125, FIGNL1, RANGAP1, BORA, TMEM192, CLEC4M, UNK, MTPAP, RRS1, CRP, ABHD2, SAE1, BCAT2, RUVBL2, ERCC8, ATR, SRPX, RFC2, TYW3, ECT2, RRM2, CPEB3, SMAP1, CKS2, CNDP1, PIK3C2G, XRCC6, RPL14, ICE1, POP4, PSMC4, APEX1, GLMN, TRPM8, TPPP2, SLC35A2, EXOC3L4, MYCT1, TOPBP1, RARS2, MFN1, HIKESHI, PTH1R, CANX, CTSA, CDK7, MT1M, PSMD2, GTF2IRD1, CALU, NUP85, SART3, CNTN4, OLFML3, ID3, FRMD4A, PDE2A, PIP4P1, FASTKD4, ACTR6, SMARCC1, GTPBP4, MAN1C1, SPDL1, FOSB, MT1F, TKT, EHD3, ATOH8, GNS, COMMD10, RBM22, CSTPP1, HAMP, EIF2AK1, HBG1, SMAD6, ACADS, CRISPLD2, HAO2, FLAD1, ADAMTS1, RPA3, PRKAB1, URI1, RAP2A, PSME3, ABCA9, UBE2T, CRIPT, MAD2L2, JCHAIN, EFCAB11, RFC4, LIFR, KLRF1, CCL19, CD5L, C1QTNF1, CKAP2, FCN2, DDX18, MAML3, SLCO1B3, TMEM167A, ALKAL2, STOM, RORA, S100PBP, CYP1A2, NBPF10, NSF, PSMA7, POLR2G, DHFR2, KLRB1, HSPA13, GJC1, FMO2, TUBA1C, CXCL14, ITGB3BP, TUBB, CKS1B, HSD17B2, NUP42, ADAMTS5, EGR1, TUFT1, CKAP4, CCT5, EPB41L4B, GLA, MPZL1, LEPR, MARCO, EIF6, BOLA3, MT2A, ZNF343, P2RY13, PAMR1, OSER1, LAPTM4B, PDE7B, ANP32E, SYNPO2, MED24, ZNF207, CANT1, ENG, CROT, ADGRA3, ARHGAP10, SMARCA2, CCDC34, CSNK1D, ASB3, DPP3, DYNLL1, MT1E, ZBTB20, SLC39A6, GSPT2, AVL9, LPA, VBP1, TIMM50, SMARCE1, TBXA2R, RRP36, ANKRD55, CBX4, KPNB1, WDR70, COG1, MED6, PGLYRP2, EDNRB, PRKCB, TRIM33, NPY1R, C8orf33, NFKBIZ, USP3, FXYD6, APIP, NEDD4L, GIMAP5, TUBB4B, DTYMK, EML4, MT1G, NPEPPS, PDCD6, HSPB1, FBP1, SEMA6A, PARP2, POLR2L, TMEM9, NUP155, ZMAT3, IVD, CUL7, PDGFRA, RPL39L, SAP30BP, GPT, SRSF10, BDH2, BRD10, CDC27, SAT1, TSPYL2, RPIA, UBE2N, TMEM68, ZNF468, CAP2, TMEM160, APLNR, GINS2, SUPT16H, MAD2L1, TLR4, INMT, MED12, PDE3B, DCN, EIF3B, CYP4A11, TASOR, TPM3, PSMB3, ZNF180, IRF3, CS, DDOST, PRG4, YIF1B, CSTF2, ACLY, CLDN5, WNT5A, PRDX5, NUP50, PRPF31, RAE1, ACP1, COMMD5, LARP1, CCL21, SFSWAP, RAN, LCAT, DNAJC6, AADAT, LIG1, ARF1, IPO9, SSBP1, GIMAP7, CELF2, PDCD2L, CFHR3, XRN2, CCDC86, NDC1, TK1, SEC61G, ARHGAP15, TMEM147, TDO2, SLC7A8, CNOT10, RBFOX2, SFRP1, DYNLRB1, HSF2, MRPL42, RBX1, ZNF322, ADRA1A, CEP15, RACGAP1, SSH2, VWF, LAGE3, PTPRB, POLR1F, CCNB1, NHP2, LYVE1, GAPDH, ZNF57, NGFR, TRMT112, AJUBA, CLN5, CD160, LDB2, SFRP5, FEZ1, DDX20, TRIM37, EOMES, NARF, RTL8C, RAB33B, YWHAH, KCNJ2, DR1, SYTL5, POC1A, LAMTOR5, CCT2, ERBB2, GPM6A, THEM6, C7, PTGIS, TUBB3, G2E3, YPEL2, AKR1C3, LMNA, PTPN3, SMC2, NAA25, PSMD10, CLEC3B, ZNF473, CLRN3, ECM1, CHST7, SPON2, CYP26A1, SMARCA4, NNMT, SLC38A6, AKR1D1, TP53BP2, STAT4, ELOVL5, PECR, TCIM, HS2ST1, CMSS1, SNU13, NUSAP1, SERF1A, PFDN6, AKAP13, GEMIN7, DNAH14, POC5, FERMT2, UBE2M, RBBP7, NFATC3, KLF12, PSMB4, CETP, PLCL2, ILF2, MCM8, ACACB, C17orf75, LARS1, HGFAC, RUVBL1, CNTN3, BUD31, SQLE, PSMD8, TEK, CYGB, POLR3K, SAAL1, FAT4, YKT6, PIGU, NR3C2, ANGPTL1, NMRK1, RASIP1, HSP90AB1, ORMDL2, BANF1, HIPK2, VPS72, HMGA1, ROMO1, GPC6, CFL1, IARS1, UBE2A, BROX, CRHBP, APOF, HSPA14, LRP11, CAPRIN1, TUT7, NUP205, ACAT1, NFIB, POLR2K, ALKBH6, SLC31A2, TARP, RAD1, MRPL13, COX6B1, TARBP1, MSH6, CKAP5, RBMS3, MGLL, RABIF, EXOSC4, NME1, ID2, AP3B1, OIT3, CD69, C9, TNXB, UBE2V1, COL14A1, ZNF225, SACK1D, XRCC4, PSMG3, CDO1, FCGR2B, CST3, TMEM273, NELFE, SF3B4, AGL, ITGA9, MAP3K7, ENSA, CENPF, STIP1
Column: 1476-4598-8-64-S1.xls-Sheet_1-GeneSymbol
Caption: HCC samples along with the case-matched distal noncancerous liver tissue (ANC) were collected from 3**1**  Additional file 1Differentially expressed genes with FDR correction between HCC and the case-matched noncancerous liver tissues;  Click here for file

Paper: PMC2732591 (part 2 of 2)
